Paper: PMC4195499
Source: Rummagene, which extracts columns of genes from supplementary tables. Genes are given as human symbols even where the study used another organism, and not in the table's order.

Column: supp_dsu019_dsu019supp_table5.xls-Supplementary_Table_S5-Supplementary_Table_S5_ESC-specific_genes_in_rhesus_monkey
Caption: Supplementary Data
Genes (49): ACTG2, ADH5, ATP5MC1, ATP5MC3, ATP5PO, ATP6V0E1, CCL20, CDC50A, COX5A, CXCL12, DDT, DPH3, EPHA1, FTH1, GABARAP, HIGD1A, IFITM1, IFITM3, ITM2B, L1TD1, LEFTY1, LEFTY2, LRP1, MRPS17, MYO10, NANOG, NDUFAB1, NDUFS5, NODAL, NUTF2, PABPC1, PKM, POU5F1, PRDM14, RAI14, RBMX2, S100A7, SELENOM, SERF2, SET, SLC2A3, SLC7A3, SUMO3, TPT1, UQCRH, UQCRQ, VCL, ZFP42, ZSCAN10

Column: supp_dsu019_dsu019supp_table4.xls-ESC_prevalent_genes-Supplementary_Table_S4_Prevalent_genes_in_ESC_stage
Caption: Supplementary Data
Genes (702): ABCE1, ACAA2, ACOT6, ACSL4, ACTA1, ACTC1, ACTG2, ACTN3, ADAM19, ADAMTS19, ADH4, ADH5, ADK, ADSL, ADSS2, AGFG1, AGPS, AIFM2, AIG1, ALPL, AMD1, AMMECR1, ANAPC10, ANAPC4, ANKDD1A, ANKLE1, ANLN, ANOS1, ANXA10, AP1M2, APOE, AQR, ARHGAP26, ARHGAP27, ARHGAP36, ARHGAP4, ARHGAP45, ARHGEF16, ARID3A, ARID3B, ARRB1, ASNS, ASS1, ATF7IP2, ATG4C, ATP5MC1, ATP5MC3, ATP5PO, ATP6V0A2, ATP6V0E1, AURKA, B3GNT7, BAG2, BCAT1, BIRC6, BLOC1S6, BLTP3A, BNC2, BOD1L1, BOLA3, BRCA2, BRIX1, BYSL, BZW1, CA5B, CA9, CAD, CALD1, CAPS2, CASP3, CASP8, CBLC, CCAR1, CCDC59, CCHCR1, CCL20, CCN1, CCNC, CCNE1, CCNG1, CCT4, CCT5, CCT6A, CCT8, CD2AP, CD40, CDA, CDC50A, CDC6, CDCA7, CDCP1, CDH1, CDK7, CDR2L, CDYL, CEBPZ, CECR2, CEP85, CERT1, CHCHD3, CHCHD4, CHEK2, CHORDC1, CHRNA5, CLDN10, CLDN11, CLDN7, CLN6, CMC1, COL1A1, COQ3, COX5A, CPM, CPNE8, CPNE9, CPVL, CRB3, CRLF3, CRYGB, CSE1L, CTHRC1, CTSC, CTSV, CUTC, CXCL12, DACT1, DARS2, DBF4, DCAF4, DCK, DCUN1D5, DDI2, DDT, DDX21, DDX27, DEPDC1, DHFR, DIAPH3, DKC1, DNAJA4, DNAJB6, DNAJC2, DNMBP, DNMT3B, DOCK6, DPH3, DPH6, DSE, DSG2, DTX2, DUSP5, DUT, EARS2, EEF1AKMT1, EEF1B2, EEF1E1, EGR2, EGR3, EIF2AK4, EIF2B3, EIF2S1, EIF2S3, EIF4A1, EIF5B, ELL, ELL2, ELP2, EMC4, EMG1, ENPP1, ENPP5, EPCAM, EPHA1, EPHX1, EPS8L1, ERBB2, ERBB3, ESRP2, ETFA, ETS1, ETS2, ETV4, EXOSC1, EXOSC8, F11R, F2RL1, FAAH2, FAIM, FARSA, FARSB, FASTKD2, FBXO30, FCF1, FERMT1, FGD6, FGF13, FGF19, FGF2, FGFR2, FKBP2, FKBP4, FLT1, FOXA2, FOXD3, FOXN3, FOXO1, FRAS1, FST, FTH1, FXR1, FZD7, GABARAP, GABRA5, GABRB3, GADD45B, GATA4, GATA6, GCLC, GCN1, GCNT1, GCNT2, GDF3, GEMIN6, GFM1, GFM2, GLMN, GLRX, GLRX3, GLS2, GLTP, GMDS, GNGT2, GNL2, GNL3, GNPNAT1, GPATCH4, GPR176, GPR63, GRB7, GRHL2, GRK3, GRPEL1, GSC, GSTT2, GTPBP10, GTPBP4, HACL1, HAPLN3, HAS2, HAS3, HBS1L, HELLS, HESX1, HHEX, HIGD1A, HMGN2, HMMR, HNF4G, HNRNPA1, HPN, HSP90AA1, HSP90AB1, HSPA4, HSPA8, HSPA9, HSPD1, IARS1, IFITM1, IFITM3, IFRD2, IGBP1, IL4R, IMP4, IPMK, IPO11, IQGAP2, IRAK3, ISG15, ISOC1, ITGA6, ITGB5, ITM2B, JADE1, JADE2, JARID2, JMJD1C, JPH1, KCND2, KCNG1, KCNG3, KCNK5, KCNS3, KCTD8, KDM8, KDR, KIF23, KIF4A, KLK8, KPNA6, KRR1, KRT18, KRT8, L1TD1, L2HGDH, LAD1, LAMB1, LARGE2, LARP1B, LARP4, LARS1, LARS2, LCLAT1, LCMT1, LCP1, LDB2, LDHB, LEFTY1, LEFTY2, LGALS3, LGR5, LIN28B, LRP1, LRPPRC, LRRC8B, LSM3, LSM5, LTV1, LYAR, LYN, LYPLA1, MAK16, MAN2A1, MAP1LC3C, MAP2K3, MAP7, MARVELD2, MASTL, MCHR1, MCHR2, MCUB, MDH1, MDN1, METAP1, METTL5, MGAT4B, MICB, MIXL1, MKRN1, MMADHC, MMP25, MNAT1, MOSPD1, MRAP2, MRPL15, MRPL16, MRPL19, MRPL2, MRPL27, MRPL3, MRPL39, MRPS17, MRPS18C, MRPS22, MRPS27, MRPS30, MRPS33, MTA3, MTAP, MTARC1, MTERF3, MTHFD1, MTHFD1L, MTPAP, MTX2, MX1, MYC, MYCBP, MYLIP, MYO10, MYO5C, NAA15, NAGA, NANOG, NAP1L1, NASP, NAT10, NDUFAB1, NDUFB6, NDUFS5, NDUFV2, NEXN, NFE2L2, NFE2L3, NFS1, NIFK, NLRP9, NMD3, NMRAL1, NOC3L, NOCT, NODAL, NOL6, NOP16, NOP58, NPC2, NPY1R, NRBF2, NSMAF, NSUN2, NT5DC1, NTF3, NUDT21, NUFIP1, NUP155, NUP37, NUP43, NUP54, NUP88, NUTF2, OCLN, OGDHL, OLFM2, ORC1, ORC3, OSBPL10, OXCT1, PABPC1, PABPC4, PAWR, PCK2, PCNX2, PCOLCE2, PDCD1, PDCD11, PDCD2, PDCD2L, PDCD5, PDCD6, PDE4B, PDGFA, PDK1, PDXK, PDYN, PERP, PFDN4, PFN1, PGA4, PGAM1, PGM2L1, PHACTR2, PHB1, PHC1, PHLDB2, PIM2, PINX1, PITRM1, PKM, PKP2, PKP4, PLCG2, PLCXD3, PLIN2, PLS1, PNMT, PNO1, PNPT1, POLE2, POLG2, POLR1F, POLR1G, POT1, POU5F1, PPAT, PPID, PPIL1, PPM1H, PPM1J, PPP1R3B, PRDM14, PRDM5, PRICKLE1, PRKAA2, PRRG1, PRSS8, PSIP1, PSMA3, PSMA5, PSMD12, PTPN14, PTPRU, PUM3, PUS7, PUS7L, PWWP2A, PYCR2, PYROXD1, QSER1, RAB11FIP1, RAB20, RAB25, RABGGTB, RAC2, RAD54B, RAI14, RALBP1, RAMP2, RARG, RARS1, RASEF, RASGEF1A, RBKS, RBM3, RBMX2, RBPMS, RCL1, RGL3, RGS10, RHBDF2, RHOF, RIOK2, RIPK2, RNF111, ROR1, RPF2, RPS13, RPS6KA6, RREB1, RRP9, RTTN, S100A1, S100A7, SALL4, SAMD12, SAMHD1, SCIN, SCNN1A, SCPEP1, SDC4, SDHAF3, SDHD, SELENOM, SELENOP, SENP3, SEPHS1, SERBP1, SERF2, SERINC3, SERPINB9, SET, SFN, SFRP1, SFXN2, SGK1, SH2D4A, SIDT2, SIRT1, SIX4, SKAP2, SKIL, SLC16A1, SLC16A9, SLC1A5, SLC25A13, SLC25A15, SLC25A30, SLC2A3, SLC30A4, SLC35F2, SLC35G1, SLC39A10, SLC6A15, SLC7A2, SLC7A3, SLURP1, SMAD7, SMN1, SMYD5, SNAI1, SNCG, SNX10, SNX16, SOCS6, SORD, SORL1, SOX17, SPINT1, SPP1, SPRY4, SREK1IP1, SSBP1, SSBP2, ST6GAL1, STAM, STIL, STK3, STK32B, STK38L, STOM, STXBP2, STYX, SUGT1, SUMO3, SWAP70, TAF1D, TAF4B, TAF9, TBC1D4, TC2N, TCF7L1, TCOF1, TCP1, TEK, TERF1, TET1, TEX10, TFAM, TFB1M, TFB2M, TGIF1, TGS1, THBS1, TIMM10, TIMM8A, TIMM9, TMBIM1, TMC7, TMEM132A, TMEM37, TMEM63A, TNFRSF10A, TNFRSF1B, TNNC2, TOMM40, TOPORS, TP53, TPK1, TPM2, TPT1, TRAF3IP2, TRAK2, TRIM22, TRIM5, TRIM71, TSFM, TSPAN12, TSR1, TTC27, TTF2, TTLL12, TUBA4A, TULP1, TXLNG, TXN, UBE2C, UBE2K, UBLCP1, UBXN8, UGDH, UGP2, UGT8, UMPS, UNC13A, UNC5D, UPP1, UQCRH, UQCRQ, USO1, USP25, USP44, USP9Y, UTP14A, UTP15, UTP20, UTP4, VAMP8, VCL, VRK1, WDR43, WDR77, XPOT, XRCC5, YARS1, YWHAQ, ZFP42, ZMYM1, ZNF208, ZNF215, ZNF217, ZNF229, ZNF267, ZNF281, ZNF43, ZNF560, ZNF561, ZNF567, ZNF681, ZNF684, ZNF732, ZNF770, ZSCAN10, ZSWIM3, ZWILCH

Column: supp_dsu019_dsu019supp_table4.xls-R-NSCP1_prevalent_genes-Supplementary_Table_S4_Prevalent_genes_in_R-NSCP1_stage
Caption: Supplementary Data
Genes (156): ADAMTS1, ADAMTS9, ADGRL3, ALOX15, ARL4C, ATP1A2, ATP2B1, AXIN2, B4GALT6, CA2, CA3, CACNA1A, CACNA1G, CD52, CDC20B, CDH6, CDON, CERS6, CLSTN2, CNOT6, CNTN3, CNTN4, CNTNAP2, COL3A1, COL4A5, COL4A6, COLEC12, CORIN, CRH, CSRNP3, DAAM2, DCC, DCDC2, DCX, DENND5B, DMRTA1, DUSP1, DUSP4, EFNA5, ELOVL4, EMILIN1, EN2, EPHA4, EXT1, FAT4, FBN1, FKBP7, FLRT2, FOLH1, FZD10, GABRB2, GALNT10, GDF7, GJC1, GLCE, GLI3, GNRH1, GPR161, GREB1, GREB1L, GREM1, GRIP2, GRM8, GXYLT1, HECTD2, HMGN2, IGDCC3, IKZF2, ITPR1, KANK4, KCNE1, KIRREL1, KLHL14, KRT8, LAMP3, LGI1, LIM2, LMX1B, LRATD1, LRP2, LTBP1, LUM, MAGEL2, MED13L, MIB1, MLLT3, MOXD1, MYLK, NAV1, NECTIN1, NEFM, NGFR, NID2, NKD1, NPR3, NTS, OLIG3, PANX1, PARD6G, PAX3, PAX8, PCDH19, PCDHB2, PDE10A, PKNOX2, PLAGL2, POGLUT3, PRKG1, PROZ, PRTG, PTGIS, PYGO1, RAB11FIP2, RASGRP1, RDH10, RGS5, RHOU, RNF169, RNF182, S100P, SCN1A, SDK2, SLC13A4, SLC4A5, SLC5A3, SLC8A1, SLIT2, SLITRK1, SP5, SPOCK1, ST6GAL2, STC2, SULF1, TAC1, TENM2, TGFBR1, THSD7A, TMEM132C, TMEM200A, TNFRSF19, TRPM3, TSPYL5, TTC28, TTR, TULP3, WDR49, WNT1, WNT2B, WNT4, ZBTB16, ZBTB26, ZFHX3, ZNF208, ZNF37A, ZNF516, ZNF618

Column: supp_dsu019_dsu019supp_table4.xls-NPC_prevalent_genes-Supplementary_Table_S4_Prevalent_genes_in_NPC_stage
Caption: Supplementary Data
Genes (487): A2M, ACHE, ACOX2, ACSS1, ADAM12, ADAM17, ADAM9, ADCYAP1R1, ADGRB3, ADGRG6, ADHFE1, ADORA1, ADORA2B, AGPAT3, AHNAK, AHRR, AK5, AKR1B10, ALCAM, ALDH3B1, ANGPT1, ANK2, ANKS1B, ANTXR1, ANXA1, ANXA2, ANXA5, APH1B, APOBEC3C, AQP4, ARAP2, ARHGAP1, ARHGAP18, ARHGAP31, ARHGEF3, ARHGEF6, ARSL, ASAH1, ASCL1, ASPH, ATG16L2, ATP10A, ATP1B1, ATXN1, BACE1, BAG3, BBOX1, BCAN, BCL3, BCL6, BHLHE40, BMP1, BMPR1B, C1QTNF6, CACNA2D1, CADM3, CALCRL, CAMK1, CAPN2, CAST, CAV1, CAV2, CBR1, CCSER2, CD109, CD44, CD9, CDC42EP1, CDK2AP1, CDK6, CES2, CFAP70, CHL1, CHPF, CHST3, CHST6, CIB1, CLIP4, CLN5, CLU, CMKLR2, CNP, CNTN2, CNTNAP1, COL12A1, COL21A1, COL4A1, COL5A2, COL5A3, CPEB2, CPT1A, CRB1, CRISPLD1, CROT, CRPPA, CRYAB, CSF1, CSPG5, CTSA, CXCL10, CXCL3, CXCL6, DAG1, DBI, DCLK2, DCT, DENND2B, DHRS7, DIP2A, DIRAS3, DKK3, DNAH11, DNAJC1, DTNA, DUSP10, ECM1, EDNRB, EEA1, EEPD1, EFEMP2, EFHD2, EGFR, ELMO1, ELMOD1, EMP1, ENDOD1, ENOSF1, ENTPD1, ENTPD2, EPB41L3, EPHB1, EPS8, ERMAP, ETFRF1, F2R, FABP7, FADS3, FBLN7, FBXL16, FEM1C, FGF1, FHIT, FNDC3B, FOXB1, FRMD5, FYN, FZD1, GABBR2, GAD1, GADD45A, GALNT18, GDPD2, GEM, GFAP, GLIS3, GLRX, GNB4, GNG11, GPCPD1, GPM6B, GPR37L1, GPR50, GPR75, GRIA1, GRIK4, GSAP, HEG1, HEPACAM, HFE, HNMT, HOPX, HSD17B11, HTRA1, ICA1, IFI35, IFIT2, IFIT3, IFNAR1, IFNGR2, IGFBP3, IGSF11, IKBKE, IL10RB, IL18, IL1R1, IL1RAP, INHBB, IRS2, IRX3, IRX5, ITFG1, ITGA3, ITGAV, ITGB8, ITPK1, IVD, JAZF1, KCND3, KCNJ10, KCNJ8, KCNMA1, KCNN3, KCNQ5, KCTD21, KCTD7, KIFC3, KSR1, L3MBTL4, LAMA4, LAMP1, LAMP2, LAYN, LGALS1, LGALS3BP, LHFPL3, LIFR, LIPG, LMNA, LMO2, LONRF2, LOX, LPAR1, LPAR3, LPL, LRP4, LRRC4C, LRRTM2, LXN, MAN1A1, MAN2B2, MAOB, MAP2, MCC, ME1, MEGF10, MEGF9, MFSD6, MLN, MMP15, MMP9, MRC2, MT3, MTMR10, MTMR11, MTTP, MXRA5, MYO16, MYO5B, MYOF, NACC2, NAGLU, NCALD, NCAM2, NCSTN, NDP, NECAB1, NEDD4, NEFL, NEIL1, NETO1, NFATC1, NFIB, NFIC, NFIX, NKX6-1, NMI, NOD1, NPAS3, NPTX2, NRCAM, NRP2, NTN1, NTRK2, NTRK3, NXPH1, OAS1, OAS3, OGFRL1, OLFML2A, OPHN1, OPRD1, OSMR, OSTM1, P2RX7, P2RY1, PACRG, PAG1, PALMD, PAQR6, PARP14, PARP3, PCDH15, PCDHB10, PCYT1B, PDE8A, PDLIM3, PDZRN3, PECR, PFKFB3, PHKA1, PHKG1, PHYHIPL, PIPOX, PLAT, PLAU, PLCD3, PLCE1, PLD5, PLEC, PLEKHA2, PLOD1, PLSCR4, PLXNA4, PLXNB3, PMP22, POLD4, POSTN, PPP1R3C, PRDM1, PRELP, PREX1, PRMT2, PROS1, PROX1, PRSS23, PSAP, PTCH1, PTPRM, PTPRZ1, PTX3, PXMP4, PYGL, RAB13, RAB31, RASAL1, RASSF4, RBM20, RCAN1, RERG, RFTN2, RFX4, RGMA, RGS20, RHOJ, RIMKLA, RIN1, RNF144B, RNF180, RNF20, RNF6, ROBO1, RPE65, RRAS, RUNX1, RUNX2, S100A10, S100A11, S100A4, S100B, SALL1, SALL3, SAMD8, SAT1, SATB2, SBDS, SCHIP1, SCN3A, SCRG1, SCRN1, SDC3, SEMA3E, SEMA5B, SERPINA3, SERPINA5, SEZ6L, SFXN5, SGCE, SGPP2, SGSH, SH2B2, SHH, SHISA9, SIAE, SIM2, SLC12A4, SLC15A2, SLC17A5, SLC1A3, SLC22A23, SLC25A21, SLC27A1, SLC30A10, SLC35F1, SLC38A3, SLC40A1, SLC44A2, SLC44A5, SLC4A4, SLC6A11, SLC6A9, SLC7A11, SLC9B2, SLCO1C1, SLIT1, SLITRK2, SMPD1, SNCAIP, SORBS2, SORCS3, SORT1, SOX9, SPARC, SPARCL1, SPATA20, SPECC1, SPON1, SPON2, SRI, SRPX, SSH3, SSPN, ST3GAL6, STAT2, STAT3, STK17A, STK32A, STON2, SYBU, SYNC, SYNE1, SYNM, SYT17, SYTL2, TACC1, TANC1, TAOK3, TAPBP, TCP11L2, TCTA, TDRD7, TESC, TEX2, TFPI, TFPI2, TGFB1, TGFB1I1, TIMP1, TIMP3, TMEM132E, TMEM164, TMEM167A, TMEM47, TMEM50B, TMOD2, TNC, TNFAIP1, TOM1L2, TOX2, TPPP, TRIM14, TRIM47, TRIM9, TSPO, TTC3, TTLL7, TTYH2, TWIST1, TXLNB, UAP1L1, UBASH3B, UBE2H, UBL3, UNC93B1, VAMP3, VAMP5, VIM, VLDLR, WIPF1, WNT7A, WSCD1, WWC1, ZDHHC14, ZDHHC2, ZEB2, ZNF474, ZNF703, ZNF786

Column: dsu019.pdf-3-Gene
Genes (23): ALOX15, BMF, CA2, CBLN1, CLDN1, CNTNAP2, COL3A1, COL4A6, COLEC12, FLRT2, FZD10, GNRH1, LGI1, LRATD1, PAX3, PRTG, RGS5, RHOU, SDK2, SPOCK1, TNFRSF19, WNT4, ZBTB16

Column: dsu019.pdf-4-Gene
Genes (22): BHLHE22, CTXN1, DLK1, DMRT3, EMX1, FBXW5, FBXW9, GLI1, HES6, LEAP2, LHX2, LY6H, MAPK11, NEUROD2, NEUROD6, NEUROG1, NR2F1, NR2F2, RAB3A, RSPO2, TBR1, VSTM2L

Column: supp_dsu019_dsu019supp_table9.xls-Supplementary_Table_S9-Supplementary_Table_S9_Rhesus-Mouse_ortholog_marker_genes_in_ESC_neural_differentiation
Caption: Supplementary Data
Genes (69): ADAMTS1, AMBN, ARHGAP5, ARX, B4GALT2, BAD, CDH13, COL4A6, CTBP1, DCX, DLL3, DNER, DOK4, E4F1, ELOVL4, EMILIN1, EPHA5, EVL, EXT1, FBXW5, FGFR3, FKBP7, GNAZ, GRID1, GSTM3, HES6, HMGN2, KCNA6, LHX2, LIM2, LMTK1, MAP2K2, MEF2C, MYLK, NKD1, NNAT, NR2F1, NR2F2, OGFR, OLFM1, PANX1, PARD6G, PCDHB2, PDE10A, PEMT, PGF, PHF1, PPP1R16A, PPP3CC, RAB3A, RDH5, RELN, RNF25, RPS6KB2, RTN2, SEMA6C, SLC1A1, SMARCD3, SMPD2, SNAP91, SPOCK1, SREBF1, STRN4, STXBP1, TGFBR1, TNFRSF19, USP2, ZDHHC1, ZFP36L1

Column: supp_dsu019_dsu019supp_table6.xls-Supplementary_Table_S6-Unnamed_20
Caption: Supplementary Data
Genes (110): ABI1, ABI2, ACIN1, ADAM23, ADD3, AFDN, AGFG1, AGL, AGRN, AKAP9, ANK2, AP1B1, AP1G2, APLP2, ARFIP1, ARHGEF11, AUTS2, BSCL2, CAB39L, CASK, CCSER2, CDCA7, CLASP2, CLIP1, CLSTN1, CNKSR3, COL4A5, CREB1, CSDE1, CSNK1G3, CTNNB1, CTNND1, CTTN, DEPDC1, DGKD, DLG1, DMWD, DNASE1, DOCK7, DSN1, EHBP1, EIF4A2, EML4, EPB41, EPB41L1, EXOC1, EXOC7, FERMT2, FLNA, FLNB, FMNL2, FMNL3, FN1, G6PC1, GRB10, GTF2I, HMGCS1, HNRNPA2B1, IMMT, INCENP, IQSEC1, KIDINS220, KIF13A, KTN1, LGTN, LOXL3, LSM6, LTA4H, MADD, MAP2, MARK3, MNT, MPDU1, MPZL1, NEO1, NHSL1, NPR2, NSDHL, NTAN1, NUMB, OSBPL9, PAN2, PBRM1, PKP4, PLD3, PPP1R9A, PRKDC, PSAP, PTBP2, RALY, RASSF1, SLC4A7, SLC50A1, SLK, SLMAP, SMARCC2, SMC5, SPATS2, SULF2, SYNE2, TBCEL, TJP1, TNIK, TNRC6A, TSC2, TSPOAP1, WDR54, WNK1, ZC3H18, ZMIZ2
